Paper: PMC8191051
Gene lists read by software from the paper's tables and supplementary files (Rummagene). Names were converted to human gene symbols, whatever the organism studied; row order is not kept.

Column: 12864_2021_7753_MOESM6_ESM.txt--Additional
Caption: F3nRR vs. FRCC group related to female fertility were identified by literature supported searching (**Additional file 6**)  Additional file 6: Table S6. Female fertility-related genes
Genes (76): ANK2 BCL2 BMP15 BMP2 BMP2K BMP3 BMP4 BMP6 BMP7 BMPR1A BMPR1B BRWD1 CCM2 CDC42 CLDN11 CPEB1 CTSD DICER1 DMRT1 EEF1A1 EEF1A2 FMR1 FOXL2 GATA4 GDF10 GDF11 GDF3 GDF7 GDF9 GJA1 GRB14 HSPG2 KAT8 LAMTOR2 LAMTOR5 LARP6 LHX8 MFN1 MTNR1A MTOR MYC NOTCH2 NOTCH3 ORC2 PABPC1 PDE5A PGR PGRMC1 PGRMC2 PTEN RAB37 SETDB1 SHF SOX1 SOX11 SOX14 SOX17 SOX18 SOX2 SOX21 SOX3 SOX30 SOX4 SOX5 SOX6 SOX7 SOX8 SPARC SPATA22 SPO11 SYCP1 TBP TUBA1A ZAR1 ZAR1L ZGLP1

Column: 12864_2021_7753_MOESM7_ESM.txt--Additional
Caption: of the DETs in the M3nRR vs. M4nRR group are implicated in male sterility (**Additional file 7**)  Additional file 7: Table S7. Male fertility-related genes
Genes (24): ATP7B CFTR CREM CYP26B1 DMRT2 DRC8 ELP1 FGF2 GAPDHS GATA4 GLIS3 JMJD1C MAFB NANOS2 PAX7 RAE1 SEPTIN12 SPATA4 STX2 TAF4B TDRD6 TP53 TSSK6 WT1
